Gene lists read by software from the paper's tables and supplementary files (Rummagene). Names were converted to human gene symbols, whatever the organism studied; row order is not kept.

Genes (5): COL3A1, COL1A2, MMP2, COL1A1, LUM
Column: 12885_2025_Article_13657.nxml-Table_4-Gene_name

Paper: PMC11812265
